Paper: PMC12825100
Source: Rummagene, which extracts columns of genes from supplementary tables. Genes are given as human symbols even where the study used another organism, and not in the table's order.

Column: media-3.xlsx-Table_S2-Table_S2_Chip-seq_peak_files_downloaded_from_CHIP-atlas
Genes (15): PAX5 TCF7 CEBPA PDX1 TF GATA2 GATA1 IRF8 SPI1 SOX9 GATA3 NKX2-5 RUNX1 MEIS1 TAL1
